Gene lists read by software from the paper's tables and supplementary files (Rummagene). Names were converted to human gene symbols, whatever the organism studied; row order is not kept.

Genes (524): FGFR4, TRIM28, ALPK2, FASTKD1, MAP3K10, FLT1, PRAG1, DAPK3, MAP3K14, BMX, STK17A, IRAK4, FGR, PRKG2, CDK7, TESK2, SRMS, BRD4, MET, MAP2K3, GUCY2C, CSK, TRIM33, TTBK1, MAP4K1, NEK11, CILK1, CERT1, CIT, TYRO3, KSR2, DYRK1A, TSSK3, CAMK2A, MAPK15, RIOK2, VRK3, ROR1, MAST2, EPHB3, JAK2, ERBB4, CPNE3, WNK4, MAP3K13, NTRK3, RAF1, AMHR2, TLK1, RIPK1, BLK, STK33, MAP3K6, MAST4, TSSK2, TRIB3, PASK, ADCK1, TSSK6, MAPK11, PXK, AKT2, WNK1, STK40, AURKB, MLKL, WNK2, NEK7, MYLK2, CSNK2A1, TRIO, WEE1, DDR2, TIE1, PLK2, TTN, RPS6KA4, BCKDK, PAK2, KIT, PRKG1, PDGFRB, TRIB1, PRKAA1, RET, CSF1R, SCYL1, PLK3, BTK, AAK1, GRK1, NUAK2, RPS6KC1, UHMK1, ROCK1, TSSK4, SBK2, PTK2, ACVRL1, CAMK1G, MAPKAPK5, CDK14, ANKK1, SCYL2, FASTKD3, PIM1, PRKD3, RNASEL, MINK1, EPHA5, MAP3K4, FASTKD4, EPHB6, CAMK1D, STK32C, CDK6, CDK15, TRPM7, CDKL2, EGFR, HUS1, RIPK4, MAP4K3, EPHA1, CDKL4, PKN1, ILK, EIF2AK3, STK39, BRSK1, MAPK3, ERN1, AURKA, BMPR2, PIM2, SMG1, TTBK2, BUB1, ATM, HCK, MYLK, PRKCZ, PRKACB, PRKCD, EPHB4, PDK4, NEK5, SRPK2, MAK, NEK4, CSNK1E, CDK1, ABL2, LATS1, SRPK1, BCR, MAPKAPK3, RSKR, CAMKK2, TRPM6, EPHB1, IRAK3, MAPK6, NLK, CDC42BPG, TNK2, MAP3K15, CDK8, INSR, FASTKD2, MAPK14, TEK, MOS, KSR1, CDK13, EPHA3, ROS1, DYRK3, ZAP70, TBK1, FGFRL1, FGFR3, PLK1, LATS2, FASTKD5, LIMK2, SYK, MAP3K19, PNCK, DMPK, CHEK1, CDK19, PKDCC, SGK1, PAN3, PBK, TTK, SGK3, RPS6KA1, ITK, PRKX, NUAK1, PDPK1, STK10, ARAF, CDKL3, CDK4, CLK2, EPHA6, LRRK1, RPS6KB1, ADCK2, COQ8A, STK25, ADCK5, MAPK10, FER, YES1, BRDT, ALPK3, STK38, EPHA4, STKLD1, PAK1, STK16, CDK11A, EIF2AK2, MAPKAPK2, HIPK2, PRKCB, DDR1, RYK, PAK4, CAMK2G, PKN2, LYN, GRK7, IRAK2, FGFR1, CCL2, ACVR1C, TBCK, SRPK3, NEK10, MUSK, BRAF, NTRK1, PRKCI, CLK4, TNNI3K, BMP2K, TEC, MAP3K11, ACVR2B, COQ8B, STRADA, MARK4, STK36, AURKC, NPR1, CDC42BPA, MAP2K6, STK31, CAMKK1, NPR2, RPS6KA5, HIPK3, ULK3, RPS6KL1, DYRK4, STK3, CDKL5, PHKG2, CDK5, SLK, MAP4K5, SIK1, RPS6KB2, MOK, STK26, TGFBR1, EEF2K, PRKAA2, CLK1, PRKD2, ERBB3, HIPK4, MAP4K2, SIK3, HIPK1, LMTK3, EIF2AK1, FES, MARK1, ERBB2, LRRK2, AKT3, PRKACA, RIOK3, ULK2, PRKCG, MKNK2, SIK2, MYLK4, TAOK2, ROCK2, GSK3B, PDK2, FGFR2, TESK1, CAMK1, CDK2, DCLK3, PRKD1, MASTL, MAP2K4, CAMK2B, MAPK9, ABL1, CDKL1, BMPR1B, KDR, ACVR2A, ALPK1, EPHA10, MAP3K3, SCYL3, MAPK13, MAP2K5, MARK3, NEK3, MAP4K4, EIF2AK4, TEX14, IRAK1, NIM1K, BMPR1A, LCK, TYK2, IGF1R, SNRK, MAP3K12, CDC42BPB, GRK6, FASTK, STK4, CSNK1G3, GSK3A, CSNK1D, GUCY2F, IKBKE, MAPK1, TAF1L, DYRK1B, NEK2, PTK6, MST1R, EPHB2, CDK17, BUB1B, ULK1, ATR, NRBP1, MAP3K5, MYLK3, BRSK2, MAP3K1, MARK2, MYO3B, MATK, MAPK4, MAP3K7CL, NEK1, MAPK12, MAP3K9, CDK3, PTK7, CDK18, CDK10, LMTK2, RIOK1, PKMYT1, MAP3K7, PHKG1, ERN2, TRIB2, GRK5, SPEG, SRC, STYK1, MAP2K1, RPS6KA2, DSTYK, PRKCQ, PRKDC, STK38L, PDGFRA, INSRR, CAMK4, PRP4K, HSPB8, CSNK2A2, WNK3, TAOK1, TNK1, PRKCE, PRKCH, JAK1, PRKACG, CHUK, ACVR1, PIM3, MERTK, EPHA2, LMTK1, STK11, PKN3, SGK2, STK32A, FRK, TGFBR2, CSNK1A1, MAST3, MAP2K7, SBK3, CDK9, POMK, GUCY2D, MELK, PDK1, PAK3, DAPK1, PIK3R4, STK32B, FLT3, CLK3, EPHA8, PLK4, VRK2, CDK16, MAP2K2, TRRAP, CSNK1A1L, MAST1, CAMKV, BRD3, TSSK1B, TAOK3, BRD2, ROR2, CDK12, FLT4, TAF1, MAP3K8, TNIK, ULK4, WHR1, LIMK1, PEAK1, GRK3, OBSCN, AKT1, DAPK2, AXL, RPS6KA6, RIPK3, NTRK2, MYO3A, GAK, PDIK1L, EPHA7, STK17B, IKBKB, ACVR1B, GRK2, PAK6, JAK3, CDC7, CDK20, FYN, OXSR1, CHEK2, CSNK1G1, HASPIN, NRK, STK24, DCLK2, ALK, MAP3K2, NEK9, CAMK2D, PRKCA, PDK3, GRK4, NRBP2, LTK, PSKH2, TRIM24, MAPK8, PTK2B, MKNK1, TP53RK, RPS6KA3, CSNK1G2, NEK6, STK35, HUNK, SBK1, PSKH1, VRK1, MAPK7, TLK2, STRADB, PINK1, CASK, MAP3K20, DYRK2, NEK8, DCLK1, PAK5, RIPK2, MTOR, KALRN, WEE2
Column: EMBJ-35-1902-s006.xlsx-Data-Unnamed_0
Caption: the effects of MK‐2206, AZD5363 and GDC0941 across the complete human protein kinase superfamily (**Table EV1**)  Table EV1  Click here for additional data file

Paper: PMC5007552
